Paper: PMC9976441
Gene lists read by software from the paper's tables and supplementary files (Rummagene). Names were converted to human gene symbols, whatever the organism studied; row order is not kept.

Column: 12864_2023_9188_MOESM2_ESM.xlsx-Diff-expr-results_SOY1_5-SOY3_0-Unnamed_4
Caption: Additional file 2. Table S2. Differentially expressed genes in brain tissue of pigs fed diets containing different levels of soybean oil
Genes (21): CAST, C9orf85, ALDH3A1, RHOBTB3, IL21R, CYTL1, SARM1, SYSRN, PRCP, ALOX15B, HGFAC, CENPM, VMO1, TMEM177, POLR3H, CALB1, OTOP1, ELL2, TEX2, ZIC1, GALNS
